Paper: PMC11272679
Gene lists read by software from the paper's tables and supplementary files (Rummagene). Names were converted to human gene symbols, whatever the organism studied; row order is not kept.

Column: 484_2024_2668_MOESM1_ESM.docx-10-23_00_1; 484_2024_2668_MOESM1_ESM.docx-10-No_1; 484_2024_2668_MOESM1_ESM.docx-11-No_1
Genes (14): RPS17, RPS29, RPS21, RPS28, RPS24, HTR1E, RPS18, RPS20, RPS23, RPS26, RPS25, RPS19, FAU, RPS27
